Paper: PMC10018734
Source: Rummagene, which extracts columns of genes from supplementary tables. Genes are given as human symbols even where the study used another organism, and not in the table's order.

Column: ct2c01171_si_003.xlsx-7_439_kinase_domain_chains-Genename
Caption: ct2c01171_si_003.xlsx
Genes (272): AAK1, ABL1, ABL2, ACVR1, ACVR2A, ACVR2B, ACVRL1, AKT1, AKT2, ALK, AURKA, AURKB, AURKC, AXL, BMP2K, BMPR1B, BMPR2, BMX, BRAF, BTK, BUB1, BUB1B, CAMK1, CAMK1D, CAMK1G, CAMK2A, CAMK2B, CAMK2D, CAMK2G, CAMK4, CAMKK1, CAMKK2, CASK, CDC42BPB, CDC7, CDK1, CDK12, CDK13, CDK16, CDK2, CDK4, CDK5, CDK6, CDK7, CDK8, CDK9, CDKL1, CDKL2, CDKL3, CDKL5, CHEK1, CHEK2, CHUK, CLK1, CLK2, CLK3, CLK4, CSF1R, CSK, CSNK1A1, CSNK1D, CSNK1E, CSNK1G1, CSNK1G2, CSNK1G3, CSNK2A1, CSNK2A2, DAPK1, DAPK2, DAPK3, DCLK1, DDR1, DDR2, DMPK, DYRK1A, DYRK2, DYRK3, EGFR, EIF2AK2, EIF2AK3, EPHA2, EPHA3, EPHA5, EPHA7, EPHA8, EPHB1, EPHB2, EPHB3, EPHB4, ERBB2, ERBB3, ERBB4, ERN1, FES, FGFR1, FGFR2, FGFR3, FGFR4, FLT1, FLT3, FYN, GAK, GRK2, GRK4, GRK5, GRK6, GSK3B, HASPIN, HCK, HIPK2, IGF1R, IKBKB, ILK, INSR, IRAK1, IRAK3, IRAK4, ITK, KDR, KIT, KSR1, KSR2, LCK, LIMK1, LIMK2, LMTK3, LRRK2, LYN, MAP2K1, MAP2K2, MAP2K4, MAP2K6, MAP2K7, MAP3K12, MAP3K14, MAP3K20, MAP3K21, MAP3K5, MAP3K7, MAP3K8, MAP3K9, MAP4K1, MAP4K3, MAP4K4, MAPK1, MAPK10, MAPK11, MAPK12, MAPK13, MAPK14, MAPK3, MAPK6, MAPK7, MAPK8, MAPK9, MAPKAPK2, MAPKAPK3, MARK1, MARK2, MARK3, MARK4, MASTL, MELK, MERTK, MET, MKNK1, MKNK2, MLKL, MST1R, MYLK4, NEK1, NEK2, NEK7, NTRK1, NTRK2, NTRK3, OXSR1, PAK1, PAK3, PAK4, PAK5, PAK6, PASK, PBK, PDGFRA, PDGFRB, PDPK1, PEAK1, PHKG2, PIM1, PIM2, PKMYT1, PKN1, PKN2, PLK1, PLK2, PLK3, PLK4, PRAG1, PRKAA1, PRKAA2, PRKACA, PRKCA, PRKCB, PRKCH, PRKCI, PRKCQ, PRKG1, PRP4K, PTK2, PTK2B, PTK6, PTK7, RAF1, RET, RIPK1, RIPK2, RNASEL, ROCK1, ROCK2, ROR1, ROR2, ROS1, RPS6KB1, RYK, SGK1, SLK, SNRK, SRC, SRPK1, SRPK2, STK10, STK11, STK16, STK17B, STK24, STK25, STK26, STK3, STK32A, STK38, STK4, STK40, STRADA, SYK, TAOK3, TBK1, TEK, TGFBR1, TGFBR2, TLK2, TNIK, TNK2, TNNI3K, TP53RK, TRIB1, TTBK1, TTBK2, TTK, TTN, ULK1, ULK2, ULK3, ULK4, VRK1, VRK2, VRK3, WEE1, WEE2, WNK1, WNK3, ZAP70

Column: ct2c01171_si_005.xlsx-binary_network_shared_num-GeneName; ct2c01171_si_005.xlsx-binary_network_resname-GeneName; ct2c01171_si_005.xlsx-binary_network_resid-GeneName; ct2c01171_si_004.xlsx-44_inhibitor_accessible_residue-Genename; ct2c01171_si_002.xlsx-495_kinase_domains-GeneName
Caption: ct2c01171_si_005.xlsx
Genes (467): AAK1, ABL1, ABL2, ACVR1, ACVR1B, ACVR1C, ACVR2A, ACVR2B, ACVRL1, AKT1, AKT2, AKT3, ALK, AMHR2, ANKK1, ARAF, AURKA, AURKB, AURKC, AXL, BLK, BMP2K, BMPR1A, BMPR1B, BMPR2, BMX, BRAF, BRSK1, BRSK2, BTK, BUB1, BUB1B, CAMK1, CAMK1D, CAMK1G, CAMK2A, CAMK2B, CAMK2D, CAMK2G, CAMK4, CAMKK1, CAMKK2, CAMKV, CASK, CDC42BPA, CDC42BPB, CDC42BPG, CDC7, CDK1, CDK10, CDK11A, CDK11B, CDK12, CDK13, CDK14, CDK15, CDK16, CDK17, CDK18, CDK19, CDK2, CDK20, CDK3, CDK4, CDK5, CDK6, CDK7, CDK8, CDK9, CDKL1, CDKL2, CDKL3, CDKL4, CDKL5, CHEK1, CHEK2, CHUK, CILK1, CIT, CLK1, CLK2, CLK3, CLK4, CSF1R, CSK, CSNK1A1, CSNK1A1L, CSNK1D, CSNK1E, CSNK1G1, CSNK1G2, CSNK1G3, CSNK2A1, CSNK2A2, CSNK2A3, DAPK1, DAPK2, DAPK3, DCLK1, DCLK2, DCLK3, DDR1, DDR2, DMPK, DSTYK, DYRK1A, DYRK1B, DYRK2, DYRK3, DYRK4, EGFR, EIF2AK1, EIF2AK2, EIF2AK3, EPHA1, EPHA10, EPHA2, EPHA3, EPHA4, EPHA5, EPHA6, EPHA7, EPHA8, EPHB1, EPHB2, EPHB3, EPHB4, EPHB6, ERBB2, ERBB3, ERBB4, ERN1, ERN2, FER, FES, FGFR1, FGFR2, FGFR3, FGFR4, FGR, FLT1, FLT3, FLT4, FRK, FYN, GAK, GRK1, GRK2, GRK3, GRK4, GRK5, GRK6, GRK7, GSK3A, GSK3B, GUCY2C, GUCY2D, GUCY2F, HASPIN, HCK, HIPK1, HIPK2, HIPK3, HIPK4, HUNK, IGF1R, IKBKB, IKBKE, ILK, INSR, INSRR, IRAK1, IRAK2, IRAK3, IRAK4, ITK, KALRN, KDR, KIT, KSR1, KSR2, LATS1, LATS2, LCK, LIMK1, LIMK2, LMTK1, LMTK2, LMTK3, LRRK1, LRRK2, LTK, LYN, MAK, MAP2K1, MAP2K2, MAP2K3, MAP2K4, MAP2K5, MAP2K6, MAP2K7, MAP3K1, MAP3K10, MAP3K11, MAP3K12, MAP3K13, MAP3K14, MAP3K15, MAP3K19, MAP3K2, MAP3K20, MAP3K21, MAP3K3, MAP3K4, MAP3K5, MAP3K6, MAP3K7, MAP3K8, MAP3K9, MAP4K1, MAP4K2, MAP4K3, MAP4K4, MAP4K5, MAPK1, MAPK10, MAPK11, MAPK12, MAPK13, MAPK14, MAPK15, MAPK3, MAPK4, MAPK6, MAPK7, MAPK8, MAPK9, MAPKAPK2, MAPKAPK3, MAPKAPK5, MARK1, MARK2, MARK3, MARK4, MAST1, MAST2, MAST3, MAST4, MASTL, MATK, MELK, MERTK, MET, MINK1, MKNK1, MKNK2, MLKL, MOK, MOS, MST1R, MUSK, MYLK, MYLK2, MYLK3, MYLK4, MYO3A, MYO3B, NEK1, NEK10, NEK11, NEK2, NEK3, NEK4, NEK5, NEK6, NEK7, NEK8, NEK9, NIM1K, NLK, NPR1, NPR2, NRBP1, NRBP2, NRK, NTRK1, NTRK2, NTRK3, NUAK1, NUAK2, OXSR1, PAK1, PAK2, PAK3, PAK4, PAK5, PAK6, PAN3, PASK, PBK, PDGFRA, PDGFRB, PDIK1L, PDPK1, PEAK1, PEAK3, PHKG1, PHKG2, PIK3R4, PIM1, PIM2, PIM3, PINK1, PKDCC, PKMYT1, PKN1, PKN2, PKN3, PLK1, PLK2, PLK3, PLK4, PNCK, POMK, PRAG1, PRKAA1, PRKAA2, PRKACA, PRKACB, PRKACG, PRKCA, PRKCB, PRKCD, PRKCE, PRKCG, PRKCH, PRKCI, PRKCQ, PRKCZ, PRKD1, PRKD2, PRKD3, PRKG1, PRKG2, PRKX, PRP4K, PSKH1, PSKH2, PTK2, PTK2B, PTK6, PTK7, PXK, RAF1, RET, RIPK1, RIPK2, RIPK3, RIPK4, RNASEL, ROCK1, ROCK2, ROR1, ROR2, ROS1, RPS6KB1, RPS6KB2, RPS6KC1, RPS6KL1, RSKR, RYK, SBK1, SBK2, SBK3, SCYL1, SCYL2, SCYL3, SGK1, SGK2, SGK3, SIK1, SIK2, SIK3, SLK, SNRK, SRC, SRMS, SRPK1, SRPK2, SRPK3, STK10, STK11, STK16, STK17A, STK17B, STK24, STK25, STK26, STK3, STK31, STK32A, STK32B, STK32C, STK33, STK35, STK36, STK38, STK38L, STK39, STK4, STK40, STKLD1, STRADA, STRADB, STYK1, SYK, TAOK1, TAOK2, TAOK3, TBCK, TBK1, TEC, TEK, TESK1, TESK2, TEX14, TGFBR1, TGFBR2, TIE1, TLK1, TLK2, TNIK, TNK1, TNK2, TNNI3K, TP53RK, TRIB1, TRIB2, TRIB3, TRIO, TSSK1B, TSSK2, TSSK3, TSSK4, TSSK6, TTBK1, TTBK2, TTK, TTN, TXK, TYRO3, UHMK1, ULK1, ULK2, ULK3, ULK4, VRK1, VRK2, VRK3, WEE1, WEE2, WNK1, WNK2, WNK3, WNK4, YES1, ZAP70
